Gene lists read by software from the paper's tables and supplementary files (Rummagene). Names were converted to human gene symbols, whatever the organism studied; row order is not kept.

Genes (12): CTNS, SLC1A2, SLC1A5, SLC2A1, SLC2A12, SLC2A3, SLC2A4, SLC38A1, SLC38A2, SLC38A4, SLC38A5, SLC5A1
Column: v1.xml-Table_1-Common_name

Genes (15): SLC1A2, SLC1A5, SLC2A1, SLC2A12, SLC2A3, SLC2A4, SLC36A1, SLC38A1, SLC38A2, SLC38A4, SLC38A5, SLC43A1, SLC5A1, SLC6A14, SLC7A1
Column: v1.xml-Table_1-SLC_designation

Paper: PMC3617053
